Paper: PMC11489287
Source: Rummagene, which extracts columns of genes from supplementary tables. Genes are given as human symbols even where the study used another organism, and not in the table's order.

Column: 12282_2024_Article_1628.nxml-Table_3-Type
Genes (16): PALB2, CDH1, PTEN, CASP8, RAD51C, ATM, ZNF365, TERT, FGF8, ZMIZ1, TP53, BRIP1, LSP1, RBL2, TOX3, STK11
